Paper: PMC9174567
Source: Rummagene, which extracts columns of genes from supplementary tables. Genes are given as human symbols even where the study used another organism, and not in the table's order.

Column: DataSheet_1.docx-1-Analytes_below_detection_threshold_N_18
Caption: determine the kinetics of anti-SARS-CoV-2 Ab after immunization with the BNT162b2 mRNA vaccine (NCT04743388) (**Supplementary Table 1**)  Click here for additional data file
Genes (10): IL13, IL17A, IL17D, IL2, IL22, IL3, IL31, IL4, IL5, IL9

Column: DataSheet_1.docx-2-Unnamed_0
Caption: determine the kinetics of anti-SARS-CoV-2 Ab after immunization with the BNT162b2 mRNA vaccine (NCT04743388) (**Supplementary Table 1**)  Click here for additional data file
Genes (17): CCL13, CCL17, CCL2, CCL20, CRP, ICAM1, IL10, IL15, IL17B, IL17C, IL27, IL6, IL6R, IL7, TNF, TSLP, VEGFA
